Paper: PMC12953782
Gene lists read by software from the paper's tables and supplementary files (Rummagene). Names were converted to human gene symbols, whatever the organism studied; row order is not kept.

Column: 41467_2026_68736_MOESM3_ESM.xlsx-所有基因突变统计-Gene; 41467_2026_68736_MOESM4_ESM.xlsx-Sheet1-Unnamed_0; 41467_2026_68736_MOESM7_ESM.xlsx-figure_4A-Figure_4A_Mutations_as_assessed_by_next-generation_sequencing_using_baseline_primary_tumor_samples
Genes (2483): KCNV1 LIF DNHD1 TMEM106B PSME4 COL11A2 CYP7B1 PTPN3 CLIP1 ATXN7L1 ZNF445 PI4K2B OR1I1 LZTS2 HSP90B1 DNAJC15 DAPK3 MED15 RESF1 ZNF354B FOLR1 CTTN PEAR1 KIAA1549 ZNF451 NID2 PLAC8 GPX6 BAZ1A LRTOMT MICOS10-NBL1 PIK3C2G PCDHAC2 DMRTA2 ZNF227 ENPP3 SERPINA1 KIF21B SMAD7 SLC38A4 ZNF74 PDCD11 HACE1 PHF20 RBM11 PTPRT ACOX3 ARNT2 NUMA1 ONECUT2 SLC30A4 NRXN3 EPHB1 IFT57 ECE1 GPR142 OR10G7 SEMA4A RUFY4 LTO1 CHIT1 FRMD4A ARHGAP25 ITGAD SS18L1 SOX17 DLC1 NABP1 GSC2 NOB1 ENAH DOT1L CFAP54 SHPRH HSD17B8 CHST1 TTLL2 PBXIP1 HAUS6 CAND1 GPR63 MORN1 SH3PXD2B NEURL4 ERBB2 HHIPL1 VPS53 EP300 SOSTDC1 PUF60 GMCL2 TRUB1 PRR35 SPTB COP1 PPP6R2 FAT1 WASF3 NR1H4 SH3TC2 FZD6 NUP98 RNF112 RORB HDGFL2 MYO7B ENTPD8 MOB2 PP2D1 TRIM64C TESMIN ABI3BP ZNF287 LHFPL1 ZNF536 IRAK2 MINDY4B CHD8 ITSN2 NLRP13 IL26 DNAJA4 COL17A1 SDHA ADGRL4 BEND3 RND1 RUBCN NAV3 SLC1A6 SPTAN1 FRMPD3 TMC7 ECEL1 TLR1 N4BP2 GTF3C2 AKAP12 ZDHHC17 CDCP2 RADIL ABCF1 PIGB BAZ2A PRMT7 SUMF2 LIG1 ADAMTS6 JARID2 KCNU1 MTR KNL1 NBAS CFAP47 SAMD1 ZFHX4 HNRNPLL IGFN1 PADI3 ROR1 FARP2 TYRP1 EGFL7 TMEM256 DPY19L2 CDH8 IL20RA ERN1 IKBKB OR2AK2 ABCA10 TENM2 ASCC3 TSPOAP1 GRIA4 TLR7 H2BC7 ZNF581 TSBP1 MED21 NYAP2 PRPF40A ATP1A2 MEOX2 PIGA SLCO4C1 MROH9 KIF25 CDC40 TMEM38A MYBBP1A ACADVL CABLES1 VAV1 CDKN2AIP HTT ELP5 MIS18A GNL2 PIK3R6 ZNF12 EHF SYT12 APC CLEC10A DEFB108B TOGARAM1 SLC22A15 TTC28 DUSP16 HTR3D RFNG CRISP3 ZNF713 PDCD2 GPRIN2 RCVRN PREP MELK HTR3C GRAMD1B TMEM88 OCSTAMP ADAMTS12 C4orf51 ZFP91 GPATCH4 RFTN1 ALOX15B ALOX12B CWC15 IKZF3 EPCIP SLC6A17 ZNFX1 MED13 DOC2B ZKSCAN7 ROBO3 PLXNA2 CAMKV FBXW5 MACC1 FGF13 GP1BB ABCC5 GLUL TREML1 GUCY2D CPT1A CEP192 RPS27 NUGGC CLINT1 SATB2 PAGE5 UBE2U FERMT2 ZNF551 KRT10 CCP110 TPD52L2 PPP1R16B FAM234A SP4 BARD1 ITGA1 CACNA2D1 PTPRK FGF3 TMEM107 AGR3 DSC3 POLR1F TMEM168 SCN1A BAHCC1 ZYX GPR157 VWA5B2 LRRC37A2 NECTIN2 FUCA2 SPATA31F3 DHCR7 GTF3C1 NDEL1 MEGF8 MEGF11 NCOA7 DHX8 TRAPPC11 RIBC2 SLC9A4 PIEZO1 ARHGEF16 TRPV1 WDR44 CFAP73 TTC6 RHOBTB3 TRAIP PCYT2 SCAF8 GSAP FREM2 TLX3 MED20 TRABD2B CTNNA2 FOXP1 ZNF468 IFT88 ZNF395 DYRK2 ZHX1 HOOK3 ZNF684 TMEM196 EWSR1 BEND4 TYSND1 SNX2 KMT2D COL5A2 ZW10 VAMP2 ZFC3H1 SLC35E3 ZNF532 FMNL2 TBX5 PITPNM3 CCDC178 LRRC72 TMEM8B ZSCAN1 PTGFR PRR3 PABPC3 DYNC1H1 AZIN2 ZNF337 FOLR3 ACIN1 CCDC175 DVL2 USP29 GABRA2 CHRD CDK5R1 EIF4G1 RYR2 MLX EHD4 PLCB1 NWD2 TMEFF2 TCTN2 KCNA4 CCDC87 CFD LRP2 MAGEB17 COXFA4 INO80 PPP4R3C SPPL2A KDM6B MALRD1 ZSCAN32 CEP290 SCRN3 CDH11 OPN4 NOTCH1 CDC42SE1 KDM4E ATOH1 CEP126 DHX33 SLX4 CA9 PPP1R7 HYDIN CALHM1 CNTN4 CENPO NAXD SPAG5 PLEKHA7 PDE5A CBLL2 KCTD11 CHAT RUNDC3B KLHL34 CCDC192 C10orf90 LARGE1 MARVELD2 SLC26A4 ACKR5 DENND5A CRYBG2 PEX7 KLF5 TMEM191B DPPA2 ARMC8 POP4 TPSG1 ZNF638 SLC17A1 SLC15A3 TBX4 MPDZ ATP1B4 FPR1 RPL26 MLYCD WDR81 PPIP5K2 DDX3X SIDT2 GPR52 SCML4 UGT2B10 SPATA31C2 MC4R ANKRD17 POLR3E STS NCAPG KCNN3 CRACDL SYCP2L ZSCAN5C AURKB ZNF263 SH2D2A DBH MLH1 RYR3 SERPINB2 DSC1 MC1R SPTBN2 OXSM TTL RYR1 THSD7B TEX29 PLEKHH1 NXPH1 C16orf46 PIKFYVE OBSCN AQP1 RBP4 PCDHGB4 ALPI CFAP44 FGF11 NLRC5 CARD6 NLRP11 SLC23A3 AFF3 OR10G6 PCNX1 PSMD11 COL6A3 CRAT OGDHL C5orf52 OR13A1 MRPL21 TNXB ST3GAL1 GOLGA6L2 ZRANB3 ADAMTS9 SLC6A20 SCMH1 C8orf34 SYNE1 HDGFL1 EFCAB6 MYH11 SEMA4C AKR7A3 FUT4 GMPR2 MTCL2 COL22A1 MAGEF1 CNTNAP3 ADNP2 COQ7 CIAPIN1 SDCBP IRF2BPL EHMT2 PGM3 DENND4A ATP6V1B2 RTL8C OTOF UNC13D PDK1 GPATCH8 SESTD1 PRR23A CFAP52 REDIC1 CCDC170 POLR3A TIAM2 CPS1 CORO7-PAM16 LARP6 KCNMB1 PDP2 PPP1R26 FER1L6 FAM220A PRKCSH CDH22 ITPRID2 PAN3 RBMXL2 NRP1 FBXO15 GBP6 CAMSAP2 SP8 OR8B8 HECTD4 MFSD8 GIMAP8 CSN3 AJM1 MEGF10 NRROS SEZ6L2 ADAM7 SMAP2 LMX1B NTN1 OR2F2 MAST2 RNF222 ATAT1 LRRC9 PPARGC1A NELFCD BLNK DGKI CACNA1B ADGB CAVIN4 TFCP2L1 YBX2 ADCY9 PMCH GOLGA8Q SMG6 VOPP1 ITGA9 MPHOSPH10 CPA4 DST ANKRD36C TRPC1 TBC1D4 CDK11A ZNF382 GSTM2 PRIM1 WWC1 PLXDC1 ALPP CRIM1 RB1 DNAH7 RRBP1 DACH1 SELENOT THSD7A PLCG2 STARD13 MYO15B ZNF613 SPATS1 SIGLEC5 PHKG1 ABCG8 NKX1-2 BOD1L1 PSMG3 AP3B2 GP1BA DDB1 MMACHC DOCK1 RANGRF ARHGEF11 NIPA2 DPH7 BAG6 KRT84 FRAS1 RNF207 MAPK8IP3 CIROZ CNOT2 MS4A1 NBEA CLCN1 GUCA2A SENP7 RAP1B KCNA1 DSP ANAPC7 FUBP1 USP32 ZSWIM8 KIDINS220 SOWAHC RHBDF1 HACL1 SP1 DHRS7C EDN2 TP53RK NRG1 SPATA46 HLTF ZNF317 PML DYM SETSIP RNF20 TNK2 KIF20B TRIM58 SPNS3 STRIT1 FOCAD CAPNS1 YIF1B TRIML2 MYBL2 PLCL2 SLC2A8 ADCY8 ACAN AP3D1 PRELP TAFA1 DDX10 FAT4 QRSL1 TMEM132C DNAH5 YTHDF3 LRRC8C KHDRBS2 AGMO TSN OR5B17 MUC5B WDR45B UNC13A UNC5C PSG9 PCDHB13 PHC2 RNASEK MCM3 RPS6KL1 ZNF808 CT47B1 ANKRD30B ZNF385A BPIFB3 BEGAIN PRDM1 OR10H2 CPAMD8 ABHD15 MORF4L1 KIF13B SHCBP1L OR51T1 CMYA5 DYNC2H1 RNF121 ADAM22 PIK3C3 FERD3L SIGLEC1 POU5F1 ZMYM2 LRRC7 CEP120 TP53 SPDYE4 HDAC6 ITLN1 SLC10A5 ATP11B KMT2C CR2 ZDHHC16 CEP350 TMEM213 MUC20 PRR32 COL6A5 GOPC CACNA1H SNX13 CPB2 TRIM10 STRN4 MPHOSPH8 PLA2G4F UTF1 OR4C46 MARF1 SLC5A10 SPDYE5 CHCHD2 CYFIP1 TRIL MEGF9 C1QL4 TSKS IFRD2 MYO5A STARD8 OTUD3 SLC9A5 CASZ1 MGAT5B DCAF4 PAXBP1 CENPS TPD52L3 NHLH1 KLHL4 SPEF1 PIBF1 FUBP3 KRT9 WDR87 SOX15 IAH1 TTBK1 FCRL4 PEX11G CERK PLXNA1 ARHGAP24 TRIM71 SZT2 LILRB5 PDIA2 PIGZ UNC45B EYS BSX OR11L1 TRIM24 TWIST1 PTPRO C17orf100 BRD10 RAD23B IL4R NLGN1 DSG4 NR6A1 NCKAP5 LTN1 ZNF169 KIF26B P2RY2 MTRES1 PLXNC1 ST3GAL6 PLEC RNF144A SNRPD3 ASGR2 PLOD3 OR4C6 IZUMO1 RANBP3 CFAP70 RAPGEF4 SARM1 WDR62 TRIOBP AKAP8 GPR150 ERICH1 LRGUK GIMAP2 SMC1B PLCH2 PKHD1L1 TCERG1 HSPA4L CACNA1I CSMD1 ZNF616 ADAM30 HDAC9 HIGD2A FZD9 ANHX TMEM26 P2RX5 AVPI1 NRM NFIL3 ZNF174 SGK1 SLC2A12 VPS13D MELTF AKR1B15 C3orf52 ACSM5 EPHB4 RBM33 SPATA31D1 PPEF2 PHLDB2 HHLA2 ERCC2 HIVEP3 BORCS6 PTBP2 KMT2B KNDC1 ZBP1 SLC5A11 NIN KDM2A LTBP2 LCE2C ROCK1 KAT6A ZNF844 TRIM15 ZNF28 TAS2R46 CNTNAP2 TRIM64B FGFRL1 KRT28 C3orf49 NFRKB BICRA TPCN2 UBQLNL GPER1 PRKCZ HEATR9 NCOA6 CLEC4G HTRA1 EXOC6B CCT6A TJP2 ASIC4 TLE2 GPRIN1 PTPRB XIRP2 DZANK1 GNB2 CCDC186 AKAP13 ZNF787 RAET1E ELMOD1 ELK3 HS3ST5 FAM181B CFAP221 KIR3DL3 UTP18 PCGF2 TRMT10A PARD3 CCKAR SYT9 DOCK2 CROCC DEFB131B RTL1 ITSN1 DHX30 DDX60 HTR1F GLB1L FBXO39 LRRC34 MYNN RETNLB GOT1L1 LRP1 IRF6 MEMO1 CRPPA CACHD1 ACSL4 MRPS17 EHMT1 GPR61 SPEF2 SHISA3 H2BC13 GRIP2 SLC12A4 TRPM8 SLC25A21 KLHL30 STX7 RALYL SLCO1B1 POM121L12 PTCH2 SLC6A7 SLMAP RHOU MFRP NADSYN1 DARS2 MAN2B2 TNRC6A ROCK2 CCSER2 ACP1 NPHS2 BCAS1 DYSF LMF2 BAIAP3 NCOR2 DHX16 OSBPL3 STIL SMARCD3 YWHAH ZBTB46 CER1 ADAMTS5 NUP107 KY PCDHB6 BZW2 SGK2 ZNF419 RAP2A MYBPC2 INTS1 THBD CPNE5 CCER2 LAIR1 SHANK2 VCPIP1 FOXO6 CTDNEP1 RXFP3 TRIM60 AK9 AHRR H2BC14 NECAB3 LAPTM4B INF2 AP4S1 STPG1 POGLUT3 NTRK2 KCNAB3 ABTB2 SHANK1 OR52J3 MUC16 ANKRD31 MYT1L SULF2 ZNF852 ERCC5 APOB TGM1 NHLRC2 HBS1L CIMAP1A RSRC1 GGT6 SPRED2 SLCO1A2 ZC3H18 PGR CPSF6 SRGAP3 TMSB15B LIFR HSPG2 SPIRE2 DRC11 SLCO3A1 SRRD IRS2 MAP6D1 OR5T2 ZNF611 MMS22L CD1A VWA2 RBMX2 SORBS3 PIK3R5 ZNF556 CD300E VRK2 PRKD2 FLT3 NTRK3 THAP1 UPF1 BTBD8 NPAS3 ALDH7A1 RDH12 CYP4F12 PRR36 MAP3K6 SRRM4 C11orf16 NCOA1 CCDC150 DDN PDLIM7 MN1 N4BP2L2 RCC2 KRT18 ANO4 LHFPL3 PPM1G LRP1B FGD6 C1orf35 ZSCAN5A SLC20A2 HPS4 EHBP1L1 ACKR3 FHIP1A EPHA2 PLEKHH2 ARHGEF33 ZNF112 MAGIX INTS13 TBC1D16 KRTAP5-9 RPA3 TNFAIP6 HDX PCDH11X SLC24A3 LURAP1L ZNF525 DYNC2I1 IL1RAP HAS2 MPEG1 ZC2HC1B TRIP12 SLC4A10 PHIP ARHGEF19 VSIG4 FBXL7 DCAF8L1 ETFB LGALS13 KRTAP5-7 ATM BRINP1 EGR2 MLH3 TNIK SLC7A4 EEF2 EBF1 UNC13B WDR11 ABCB5 EPHA4 ATP2A1 ABCC1 BRIP1 RNF25 DNAH2 LRTM3 MTFR2 MAMDC4 CCNY UBXN4 CACNA1D BSN CPM TCTN1 MIOX MST1 GDF2 GON4L NTSR1 EFCAB7 MFSD6L KRCC1 HNRNPM MCM3AP MUC4 PRM3 C1orf105 RXFP2 NAA38 PRPS1L1 RGL2 SAMSN1 AOAH ELAVL4 CLASP1 KLHL14 EFR3A HOXB7 MAGEL2 VPS35L DCC SYNGR4 ADAMTS18 COL19A1 UBR3 TRABD2A FANCM HSD17B4 DMP1 NUP205 VEGFA SLC25A39 PBX3 NOXO1 PPP1R12B UMAD1 TUBG1 FCRL2 F11R PARP4 MAS1L GATAD2A ADNP INPP5F INPPL1 CCND1 GBA1 ZBBX ZNF79 HOXA4 PCK1 LAMP1 RIN3 RNF170 CRISPLD1 C6orf136 ATP13A4 CCT6B GRK5 FMN1 PTPN11 UBR1 KCNK9 ITIH1 KCNK7 NSD1 CCDC42 USP25 LRCH2 A2M PKD1L2 PSTPIP2 BCL11A ASB12 DLGAP3 ATAD2B FBXL18 HGS ALG13 TMED4 OCM XDH HERC3 TMEM200C SERPINB8 NOVA2 TFIP11 DPP8 CRYL1 NSD3 LGI3 CAT TECTB ZNF213 ZNF114 THPO MYCBP2 COL28A1 TNS3 NLRP12 PROSER3 FERMT3 KCNH2 FNDC9 ITPR2 LRRC8A TFG MDC1 KIFC3 STAB1 DMXL1 AUTS2 CHRNB3 CFAP74 PPP1R10 RALGAPA2 EEF1AKMT4 JAK2 CREB3L4 MUC19 PLCH1 TEKT1 C1QTNF4 SBF1 NUP153 SLC25A35 CST8 OR10G9 DNAH12 DZIP3 TDRD9 ATP8B2 YEATS4 NDUFA5 NMRK2 HAVCR2 DAAM2 AHR OR56A3 LMO2 DGCR2 CLDN34 KPRP PLA2R1 MRPL19 GSK3A WDFY4 OPRD1 SSX2IP RUNX1T1 ECPAS POPDC1 ADAM2 MINAR1 ALCAM SLFNL1 STAC3 ZNF66 H3-7 AP2M1 FCRL6 IRX6 MYOCD WNK2 SSTR3 ALG3 TMCC3 EGFR DGCR8 DCST1 FAM186B FAM181A APIP CDH9 POLR1A MPDU1 ACAP1 ITPR3 HEPH PRG4 CTCF SP3 IGF1R RAMP3 ATG2A CSMD3 CNOT1 DNASE2 AGRN TTC21B ABCB4 TRIM50 MMRN1 ACTN4 EDNRB CCNYL1 TMOD3 EXOC2 XKR7 ESPL1 CCDC28A HERC4 NR3C2 DIRAS2 BLVRA AURKA OLFM1 SALL1 ZNF281 STK17B PAPSS2 CCDC88A CLCN2 KIF5C TRPM2 FHIT MANF CCBE1 OR2C1 GRIN2C ZNF534 CADPS2 SPON1 SPTBN5 PIGG CHRNA7 DVL3 ASCL3 GALNT15 ODF2L CHRNB1 GSG1L2 CHRNA9 ZBTB4 KLHL33 PPM1L GPR158 PSMD3 ZNF502 SLC16A2 NUDT18 USP19 ZNF565 NBEAL1 NRIP2 AMER3 OR6A2 AMER2 MIOS SERPING1 NIBAN3 DSCAM ADCK5 OR2M5 URB1 TRAPPC9 MATR3 MMP21 GABARAP ABLIM3 PAX7 TSC2 HMOX2 C3orf22 LSM14A NEDD4L ECE2 EHBP1 SLC2A4 PRRC2A ZMYND8 ZNF232 DYNLT1 ADCY6 A1BG PCDH12 DLG4 MGAT1 RRM1 ABCF3 IL34 CATSPERB TRIM26 PISD COG5 ZNF583 AGAP2 MRPS9 MCM5 HOXD11 UGT1A8 KLF10 TSPYL2 KIF24 MAN2B1 KLHDC7B PCMTD2 PPP1R18 BDH1 KNTC1 MTRFR SLC16A11 LRRC23 TPK1 GAL ANKMY1 TCIRG1 MYB CD68 ZNF540 GRAMD4 TM9SF4 EYA2 VMP1 PARM1 TGM2 CPEB4 PCDHB10 BRINP3 SIGLEC6 NINL ZNF441 ASXL3 SPINK1 LDHAL6A NDUFAF5 MDM2 KRTAP5-11 BACC1 ANKRD24 FN1 CFHR4 SLCO2A1 SPICE1 PRSS12 TSSK2 ALDH8A1 PHOX2A GCFC2 LY6H MYOM1 ANKAR ZFYVE26 FAM131A NPHS1 COL20A1 PCLO PLK1 TBC1D15 HSD17B2 MUC7 BFSP1 STRIP1 HMGCS2 KRTAP5-10 SPATA17 IL12B OR2G6 NLGN2 ADCY5 MIS18BP1 WDR73 MRPL58 DNAH10 MSH6 CHD3 HAVCR1 GANAB KLK6 TMEM185B KRT15 CHP1 DPP3 CYP21A2 SLC35B1 TNK1 RPS11 TSC22D3 SORT1 COA7 GPR149 RIPK4 UBR5 KBTBD11 DGKB PKHD1 KEAP1 ADGRB1 CYC1 KIAA1549L TRIO PRUNE2 KRT4 FLNB TNS2 SFI1 SULF1 BCOR IGFBPL1 RASGRF1 PXDN MFHAS1 ENO4 SNX8 ACTR8 ARID1A MIB1 PCDHB9 MUC6 SIRT1 RAB3IP GSTT4 ZNF417 PTGER3 PCDH9 MICAL2 LOXL2 ADGRL2 PRDM6 NAV1 KRT75 PUM2 IRX3 ING5 HOXD12 HTR3E EIF2AK4 HDAC4 SIGLEC10 NAP1L3 KBTBD4 PPFIA1 CASP8 F7 INSC TG INTS5 ATP10D GAS7 NETO2 C2CD3 RANBP2 KCNK4 MLLT6 UNC93A CYP3A43 VPS13C KCMF1 HMGCL BLTP2 IGSF3 MAP3K1 MSH4 RALGPS2 YRDC PCDH19 GPX4 LRRC71 MYOM3 SIRT7 DNAI7 MOGS APOH CSF2RB JAKMIP1 FGB SPSB2 CCL5 TMEM156 NES GUCA2B GREB1 RFLNB SUB1 RHBDD3 MED29 FAM241B PLEKHG4 ARL17A ANKMY2 PAMR1 CPA1 FAM13A CX3CL1 ITGAL POLN PIGT PIK3C2A PRB3 PSMD2 TRPM4 MYO1F CAPN12 PDHX CDC42EP3 GARNL3 PLXNB2 FAM20B CEP135 CNTNAP1 DDX5 SLC5A4 ESPNL OR14C36 GPA33 MAGI1 PGM2 SMIM43 AGBL4 MEX3D ARID1B PI4KA FPR3 PER1 ALOX12 HOMER2 PKN2 USP43 STAT5B NME7 TRPV6 GRINA MAGEC1 INSR CNGB3 EVA1C EML4 PCDHGB1 ALDH16A1 MTBP MADD TREML2 PPP6R1 SYNJ1 ROM1 PNMA8B GPC6 SDR39U1 MYH2 TMEM63A YEATS2 NAE1 MAGEB6B ADAM12 SLC30A10 POTED VPS13A TMEM201 EIF5A MGLL PCDHB14 TOM1L1 H3C4 ZFX PCDHGB2 CEP83 TUBB SCYL2 TNFSF12 GNB3 TOX3 FJX1 ADPRM CYP2B6 AMHR2 CEP250 ARIH2 MYO3A C2orf15 ZNF267 FAM91A1 PDE2A FILIP1 ATP11C MYO19 NAALADL2 HTR1A DDHD1 STAT6 TRANK1 AHNAK2 CCN3 OR6C68 APOD METAP1D TUBGCP4 USH2A GLDC MYO7A PDE4DIP CTNND2 SNX19 GAP43 CHL1 ALG14 MUC12 ENDOU CTSS LCNL1 MEIOSIN ZNF215 MCM9 RNF213 ABAT UFL1 LENG1 NLRP2 SEC16A PGP OR5W2 OTOP2 ZNF160 WDR5B MYH1 CEP44 ACTMAP SUGT1 HERC2 HK1 TP73 NCOR1 RALGAPA1 ZNF335 HTR5A RAB12 COL7A1 HEATR4 DTNB DSEL DENND3 FBXO43 MRPS26 PPM1K CCDC39 CTNNAL1 AMY2B ELFN1 ABCG5 NALF1 PDSS2 SIN3B FAM47B CDC5L MED28 SLC4A4 ANKRD36 SSUH2 NOMO1 TUBB1 VENTX CA1 PCSK1 PTPRD DCAF8L2 ISY1-RAB43 ZDHHC19 ATG5 TERT AKAP3 CLDN7 ABCA9 G0S2 FOXN1 GPR179 MAP1A MAPKAP1 MTAP XAF1 C5orf34 RERGL USF1 CARD16 RAE1 SETD9 WDR6 L3MBTL1 SUPT7L OR2G2 TGFBR2 KDELR2 GPC2 UPK2 NIPSNAP2 SMIM19 ZNF710 CNTROB UFSP2 DUSP15 COL11A1 SYK SENP3 PARL SHFL ZNF529 CRB1 INCA1 ELF5 ZNF600 ZRSR2 ABCC3 SNRNP70 GGTLC2 AK5 FRS2 DYNC2I2 SLC16A13 PIK3R1 CACNA1G SF3A1 EFHC2 IRAK3 PPP2R5D ANAPC15 GLP2R AQP6 HOXC11 PLA2G4D SLC1A2 REG3A TRIM72 STK32C HELZ PRSS56 CIBAR2 UNC13C HTR4 REG4 GLCCI1 KLHL21 PAPLN RELN ANGPT2 MTSS1 REC114 PPP2R2A MAPK1 AVL9 CDC14A KIAA0586 ABCG1 FAM193B EML2 GRIN2A DNAI1 LAMA5 GPS2 HIPK1 HSPA9 XIRP1 ZNF853 TNFRSF18 LMBRD1 LMAN2 SCML2 BCL6B PMS2 PCDHGB5 ICAM5 FREM1 ASTN1 CDKN2A DNAH11 F5 STAB2 NEB MMS19 STIMATE-MUSTN1 ITIH4 KLHL28 RBM25 ATP6V1E1 FSIP2 MSX2 KRT3 SYNE2 ATXN1 SLC39A9 UBP1 AKAP8L PRSS41 AMDHD1 DNAH3 FEZ2 NIFK OR51G2 DDX11 FMOD CACNG5 USP38 SEC14L2 SH3RF2 ZNF19 SNX5 DGKA JAKMIP3 TPO IL22 DNAH1 ASCL2 DNAH9 MYH13 MYO5B SAMD10 ACBD5 UTRN IFT56 CATSPER4 ARFGEF3 CSE1L SLC6A8 GOLGA8S PTPRU MED14 GIGYF2 GOLGA1 DYRK1B GPR135 SYNGR1 MESP1 ZNF469 IL2RB AGR2 KIF1A MPL RETREG1 PRR14L EPHB6 PDZRN3 IRX4 CNFN PDGFRA ADGRG2 ATP8B4 TBCD KANK1 WNT5B ACOX2 DLX2 STAU2 MYO3B TRPM3 NUPR2 GLMN NFIB LIN28B CRTAC1 COL27A1 ESF1 VWA8 CRYGN ARHGEF4 ARHGEF28 PCDH15 NUP62 SLC17A3 UBR4 WEE1 RIN1 USP45 ZNF707 NT5DC2 CFTR KRT5 NOTCH3 SLF2 SMARCB1 KCNMA1 NRG3 DDX31 PAPPA DGKK SH2B1 ITIH2 TRAPPC1 DPP4 CHD1 OPN3 RGPD8 MRGPRG ITIH3 EIF2B5 NAT9 ASGR1 UBA6 VWDE RAD52 ZNF699 MKI67 SPINK5 OTUD7A EGF POTEH NAPEPLD WFDC13 IQGAP3 SETBP1 DHX57 FADD CDH23 GABRR3 SLF1 ZNF443 GNL1 CILP HCCS SRRM1 MFAP4 TEX47 SEC14L5 FAF1 FLOT1 HMCN1 E2F7 VWA3A WRN CTNND1 ZNF470 GNMT ERF KATNIP NOLC1 PATL1 GDPD5 MRGPRF TBC1D9B CHCHD7 EIF5 CEP68 TTN ELMO1 CUBN MACROD1 DENND4C ANKS1A MBD6 SVOP ADGRA1 MDH1B ZDHHC21 LANCL2 LILRA4 LHCGR CNTNAP5 UBE2Q2 GOLGA3 NAGLU CCL28 ETV1 HMGXB4 SCN5A GPI VPS37B CACNA2D2 BST1 PLSCR3 TEKT4 TSPAN13 EXOC4 COL9A2 FGF4 OTOGL LRRIQ1 SEC61G TCP10L MYO10 PREX2 SNX14 EEF1D PDE6D DSC2 ZNF761 ZNF777 ICA1 MRAP TBPL1 ABCA12 FGF19 CRYBG1 MCCC2 HES7 DDX46 TXNDC16 AOX1 OPRM1 CFAP91 TFAP2D EPPK1 TUBD1 ZFP28 SORL1 AGBL2 LY9 PRRC2B EDEM2 ETFBKMT ITPK1 GUF1 CHRNA6 TP53BP2 SLC47A1 IL18BP DLX1 TUT4 EIF4A1 ZNF140 MAP4K3 ANTKMT SEL1L CFLAR SOBP BUB1 BICRAL ACSM4 SLFN5 FBN3 TYK2 PKDCC DOCK8 SPEM1 ZNF354A SUGP1 RECQL4 NPLOC4 AMOT B3GLCT EFCAB13 SAP130 STX12 FOLH1 KDM5A ZNF567 POLR2H MARCO ARL17B ERBB4 DSPP METTL21C CDKN2B CHD6 CDYL2 RNF157 RCOR1 IPO9 CFAP58 CNOT12 CLEC3A ZAN DOLK SCNN1D HNRNPL RGPD4 VPS26C ZC3HAV1 CHPF2 EXD3 EGLN2 STUB1 MLXIP SNTG2 TRO PTGDR CASC3 MED24 OR5AR1 LIMK2 ANXA5 COL4A3 MLEC MANBA TGFB1I1 LRRC37A SCIN VIRMA TEDC1 GALNT12 TP63 MAGEB2 ATXN2L SMARCA1 MRGPRD FANCL RPS6KB1 MYO15A ZNF418 MYO18B MEP1B PCDHGC5 SLC13A5 GANC FAM193A PSPH C6orf118 IL17RE USP40 LRP6 CTC1 GOLM1 PIK3CA AIDA OR2T2 DPY19L3 MAP1LC3A SH3PXD2A PTPRN2 ABHD16A PKN3 ZNF440 NOTCH2 AKAP9 DSTN FBN2 XPO1 ANO1 ARHGAP39 ABHD13 BIRC6 SLC51A AGPS MUC17 ZGRF1 RARS1 ISLR2 POU2F1 UTP3 MYEOV ASNS MYH10 SLC75A1 SLITRK4 AGXT TTC3 NHERF4 ANAPC1 WNT8B PRRG3 LDB3 FUZ EPB41L3 DMXL2 ANKFN1 SPTBN4 GRIK3 GATA2 PHF23 CYP19A1 MET CITED1 PRKN DNAJC7 ZNF296 COL4A5 PKD1 CDC42BPG FLG PTPRC INAFM2 RTN4RL2 DNM2 IQCE RAD18 ZNF773 DEPDC1B FURIN LYPD2 POLH SPECC1 NRXN1 CCDC180 MUC2 WDR64 TASL GPC5 FADS6 ST6GAL2 FBXO21 IBTK CAPN1 INHA RNF152 SEC31B PCDHAC1 SAXO4 TEKT2 ADGRV1 NFE2L2 PIK3AP1 DPP7 BMX MAP3K3 ARSH CIDEB SLC2A10 SAFB INVS LRRC75B SSBP4 ARHGAP9 PEDS1-UBE2V1 ARHGAP40 ZFYVE21 CTSL COL18A1 HMG20A MSANTD4 RPN2 BRS3 ZNF711 MFN2 DRC11L BANP MAGEB5 MRTFA CEP41 ZFPM1 STOX1 FYRD1 KRTAP5-8 EOMES DHRS13 NAA35 POLR2A OTUD7B CSK SGIP1 SPAG9 NEFL C1GALT1 EN2 MRPS18B COMP FOXD2 TMEM132D MYH9 TARM1 CACNA1A RECQL SACK1F CCDC40 ITGB8 ANKRD27 PTGER1 LMTK3 OR4C12 POPDC3 MTHFD1L ADAMTS8 PHGDH EPRS1 RGL1 CRMP1 CEP152 UTP6 MATK CD44 INTS8 DQX1 SLITRK3 TGM7 PAX1 TTC8 PRIMPOL AREL1 RTN4IP1 IL21R ARMCX5 DCBLD2 STX8 TNFRSF8 ALOXE3 CHD9 ANKRD10 HPCAL4 ITGA6 NAPSA SLC22A1 MRTFB GPR83 WIPF3 ARHGEF26 TOP2B PFKL SBNO2 LYZ KIF2B SPATA31A6 TRHDE SPTA1 FXYD7 ADIPOQ SMG7 PCDHB7 FAM135B CARMIL2 DUSP10 MED12L REPS2 TNS1 COL3A1 RAD21 VSTM2A ZZEF1 CLEC16A EPHB3 PASK PHACTR3 TCERG1L GRIP1 TAF1A BCL2L10 CUL9 WIF1 ARL4A PPP1R36 THSD4 KCTD8 SPOCD1 FABP1 PHF14 C1orf146 CFAP263 FCF1 PTPRJ ZNF546 SAXO6 OR4A16 THEMIS CSN2 LYVE1 GAB3 EFHB PABPN1L GPR37 ENTREP3 SAMD4B SI DCHS1 SPEN HECW1 ZNF479 ABCB10 SC5D CCDC7 IGHMBP2 TMEM95 PSKH2 IFNG KCNA6 RGS3 TTLL7 AOC1 DOCK11

Column: 41467_2026_68736_MOESM7_ESM.xlsx-figure_4A-Unnamed_4
Genes (317): MYH2 TWIST1 MYO15B CSMD3 NRROS NME7 ABCA9 MRPS17 METAP1D SPICE1 TARM1 NID2 CD68 ASGR2 LRRIQ1 AGMO FRMPD3 ATP13A4 CPAMD8 MUC16 DYSF MYH13 UNC13D CCDC175 DSC3 DCHS1 NIN SPTA1 SLC22A1 PCLO PSKH2 PTPRT OLFM1 EGFR TP53 ITSN1 RALGAPA2 CARMIL2 SPAG9 TPCN2 IPO9 GALNT15 SEC61G PIGG HIVEP3 DNAH3 FGF4 ZNF140 EFHC2 CROCC MUC19 OBSCN DNAH11 ECE2 VPS35L TCERG1 DLC1 FOLH1 MRGPRF MMRN1 ZNF638 TMEM107 ADGB PHKG1 UFL1 FADD MSH6 TBCD DGKK DNAH2 MED15 DSCAM COL7A1 PPP1R16B HMG20A PLXNA1 ADGRV1 LRP1B SLCO1A2 ZDHHC16 CSMD1 ZNF382 CCT6A SPATA31A6 USH2A TRIM71 KIF1A ABCF1 ANKRD17 FMOD UBR3 UMAD1 EPHA4 FER1L6 AOC1 ATAD2B NLRC5 HHLA2 SBF1 SPEF2 RIPK4 SCMH1 MAN2B2 BCL6B PPP1R18 SCIN UNC45B DST MYEOV SYNE1 CTTN CDH11 NIPSNAP2 TERT RAD18 ANHX UPF1 ZAN SIGLEC1 PKHD1L1 MUC5B MUC4 SLC10A5 NLGN1 PRRC2B SULF2 ZFC3H1 NFRKB VPS13D LRRC7 PLEKHH2 PPFIA1 ZBBX CACNA1G MYH11 HES7 CHCHD2 EPHA2 BORCS6 SLC17A3 VWDE DOCK2 BAHCC1 TNS2 UNC13C CCDC150 SLC1A6 FAT1 EHMT1 ANO4 PSG9 FNDC9 AK5 MYH9 NBEAL1 CT47B1 IBTK GUCY2D ASXL3 AUTS2 STIL ARHGAP40 WASF3 CCND1 THSD7A FOLR1 ACTMAP SPATA31D1 RYR2 CNTNAP5 ELFN1 NAA35 FLNB TNXB ARHGEF4 NOTCH1 CCBE1 ROCK1 VOPP1 AHR MUC17 CCDC87 NTRK3 NBAS LTO1 TTC3 NEB MUC2 PLA2G4D DMXL1 SESTD1 RYR3 MAGEC1 FPR3 KCNMA1 COL6A5 FSIP2 CFHR4 TRIO TMEM132D BAZ2A TNFSF12 AHNAK2 SMIM19 PLCH1 CDH8 BIRC6 CNTROB PRSS41 TTN EYS CDKN2A ERBB2 MAPKAP1 SORL1 ANO1 NUP205 MALRD1 VSTM2A TNK2 PER1 KRT5 TCIRG1 HYDIN MBD6 SLC39A9 PCNX1 IRF2BPL CDK11A ARID1A TMCC3 MED12L CASP8 MAGEL2 TOGARAM1 PAMR1 FZD6 FLG MPDZ AURKB UBXN4 WDR87 ATM HHIPL1 SPTBN4 SCN5A IGHMBP2 VAMP2 TRPM3 OTOF DNHD1 PKHD1 CYP19A1 RAD23B SP4 EIF4A1 UBR4 SPON1 ANKRD36C CUBN LANCL2 SUMF2 UBR5 KMT2D ZHX1 COL28A1 NRXN1 PCDH9 DCAF8L1 SYNJ1 TMOD3 PSPH RETREG1 PIK3CA GON4L TRIP12 GOLGA6L2 MED13 PDE4DIP SEMA4A PTPRD SMARCA1 MAS1L MAST2 REDIC1 SHANK2 NFE2L2 MRPL21 AGAP2 HMGCS2 CHRD CHRNB3 ERBB4 FGF3 DYRK1B NUPR2 GLMN PCDHGB4 STAB1 MRGPRD DOCK1 PREP SLC2A10 SIRT1 PCDH15 CLCN1 CUL9 RYR1 FGF19 SRRM4 MPDU1 PDCD11 CDH23 CAND1 DNAH10 OGDHL PARD3
